Gene lists read by software from the paper's tables and supplementary files (Rummagene). Names were converted to human gene symbols, whatever the organism studied; row order is not kept.

Genes (6): BBS1 BBS12 BBS2 BBS4 BBS7 BBS9
Column: mv-v19-644.nxml--Unnamed_6
Caption: were found in six BBS genes, including BBS1, BBS2, BBS4, BBS7, BBS9, and BBS12 (**Table 3**)  Exome sequencing variants in previously implicated BBS genesGeneBBS1BBS2BBS4BBS7BBS9BBS12

Paper: PMC3616519
